Paper: PMC5493619
Gene lists read by software from the paper's tables and supplementary files (Rummagene). Names were converted to human gene symbols, whatever the organism studied; row order is not kept.

Column: 41598_2017_Article_4400.nxml--AD_GBM_LC
Caption: With the more restrictive lists of sDEGs (FDR ≤ 5 × 10−6: Fig. 1b), 11**2**  Significantly differentially expressed genes (FDR ≤ 5 × 10−6) as: AD+/GBM+/LC−, AD−/GBM−/LC+, AD+/GBM−/LC−, AD−/GBM+/LC+, AD−/GBM−/LC− and AD+/GBM+/LC+SPP1DDIT4PLOD3UNGPPP1R14BP3GTF2IRD1TIMP1CHI3L1INHBBABCB7RHBDF2CDKN2CPLP2SLC35F2BACE2FAM60APPICZNF217TP53CASP6KCNE4AD−/GBM+/LC+SNRPEP4SEC61GAIMP2FTSJ2METTL1RP11-77H9.2WDHD1
Genes (23): NELL1, TMEM59L, RGS7, DLG3, SEMA4F, LRRC20, TTC9, FBXO41, CNTNAP2, NMNAT2, CGREF1, DOCK3, HOOK1, UNC13A, PORCN, RAB3B, ACTL6B, GABBR2, ATP13A2, KCNK1, SPINT2, SYNDIG1, CABYR

Column: 41598_2017_Article_4400.nxml--Unnamed_4
Genes (27): CYFIP2, RTN3, OLFM1, MEF2C, SNRPN, MAST3, BEX4, CCK, RUNX1T1, SNCA, APBB1, TCEAL2, NDN, GABARAPL1, GPRASP1, NDRG4, MOAP1, MICU1, PEBP1, TSPAN7, REEP1, PRKCZ, LDB2, NAP1L2, NCALD, NRN1, RTN1

Column: 41598_2017_Article_4400.nxml--Unnamed_5
Genes (27): REPS2, PIP5K1B, HLF, SHANK2, KCNAB1, PPL, TYRP1, CLCN4, HSPB3, BCAS3, SMARCA2, CRY2, PTK2B, RND1, NTRK3, PGAP4, EPB41L3, PRKCB, PEG3, CHRM3, CX3CL1, TMEM35A, CD200, PLK2, C2CD2L, HAS1, ELMO1

Column: 41598_2017_Article_4400.nxml--Unnamed_6
Genes (25): AIMP2, PPIC, ABCB7, PLP2, WDHD1, METTL1, RHBDF2, SINHCAF, ZNF217, TIMP1, DDIT4, CASP6, SEC61G, PLOD3, CHI3L1, INHBB, UNG, BACE2, SLC35F2, SPP1, TP53, KCNE4, CDKN2C, GTF2IRD1, MRM2
